Paper: PMC10201023
Gene lists read by software from the paper's tables and supplementary files (Rummagene). Names were converted to human gene symbols, whatever the organism studied; row order is not kept.

Column: 40035_2023_361_MOESM2_ESM.xlsx-Autophagy_genes-Additional_file_2
Caption: demonstrated clear associations of α-syn aggregates with the onset and progression of PD [8, 1**2**]  Additional file 2. Genes regulated by sargramostim treatment
Genes (84): AKT1, AMBRA1, APP, ATG10, ATG12, ATG16L1, ATG16L2, ATG3, ATG4A, ATG4B, ATG4C, ATG4D, ATG5, ATG7, ATG9A, ATG9B, BAD, BAK1, BAX, BCL2, BCL2L1, BECN1, BID, BNIP3, CASP3, CASP8, CDKN1B, CDKN2A, CLN3, CTSB, CTSD, CTSS, CXCR4, DAPK1, DRAM1, DRAM2, EIF2AK3, EIF4G1, ESR1, FADD, FAS, GAA, GABARAP, GABARAPL1, GABARAPL2, HDAC1, HDAC6, HGS, HSP90AA1, HSPA8, HTT, IFNG, IGF1, INS, IRGM, LAMP1, MAP1LC3A, MAP1LC3B, MAPK14, MAPK8, MTOR, NFKB1, NPC1, PIK3C3, PIK3CG, PIK3R4, PRKAA1, PTEN, RAB24, RB1, RGS19, RPS6KB1, SNCA, SQSTM1, TGFB1, TGM2, TMEM74, TNF, TNFSF10, TP53, ULK1, ULK2, UVRAG, WIPI1
